Gene lists read by software from the paper's tables and supplementary files (Rummagene). Names were converted to human gene symbols, whatever the organism studied; row order is not kept.

Genes (8): C2 C3 C4A C5 C6 DIO2 F2 F3
Column: molecules-25-02609.nxml--Isolate
Caption: colonies. Further, the isolates were screened both quantitatively and qualitatively for protease enzyme production (**Table 1**)  Protease activity and zone of inhibition of isolates from Sungai Klah hot springF1F2F3F4 aC1C2C3C4C5C6D2L8

Paper: PMC7321352
